Paper: PMC13705116
Source: Rummagene, which extracts columns of genes from supplementary tables. Genes are given as human symbols even where the study used another organism, and not in the table's order.

Column: v1.xml-Table_3-Insecticides
Genes (8): F9, F7, F8, F10, F3, F2, ATP5PF, F5
